Paper: PMC7723770
Gene lists read by software from the paper's tables and supplementary files (Rummagene). Names were converted to human gene symbols, whatever the organism studied; row order is not kept.

Column: mmc4.xlsx-Sheet1-A549-ACE2_RNP_editing_efficiencies_as_determined_by_ICE_analysis_https_ice_synthego_com
Caption: cells transduced with ACE2 (A549-ACE2) using Cas9 ribonucleoproteins (RNPs), resulting in high indel frequencies (**Table S4**)  Table S4. RNP Editing Efficiencies in A549-ACE2 and Huh7.5.1-ACE2/TMPRSS2 Cells, Related to Figures 3 and 5
Genes (11): MBTPS1, PIKFYVE, SCAP, ARF5, MBTPS2, EXOC8, VAC14, VPS11, TMEM106B, ACE2, EXOC2

Column: mmc5.xlsx-Huh7_5_1_KO_-_sgRNAs_primers-sgRNA_sequences_to_generate_clonal_Huh7_5_1_KO_cells
Caption: Tables S1, S2, S3, S4, and **S5**  Table S5. Oligonucleotide Sequences Used in This Study, Related to STAR Methods
Genes (9): BECN1, PIK3R4, CCZ1B, UVRAG, VPS16, MBTPS2, EXOC2, RAB7A, VAC14

Column: mmc5.xlsx-A549-ACE2_KO_-_sgRNAs_primers-sgRNA_sequences_for_RNP_editing
Caption: Tables S1, S2, S3, S4, and **S5**  Table S5. Oligonucleotide Sequences Used in This Study, Related to STAR Methods
Genes (11): MBTPS2, EXOC8, ARF5, MBTPS1, EXOC6, ACE2, EXOC2, TMEM106B, VAC14, SCAP, PIKFYVE

Column: mmc3.xlsx-Network_Cluster_Membership-Genes
Caption: Circle size represents p value from network propagation permutation test (see STAR Methods and **Table S3**)  Table S3. Network Propagation Results, Related to Figure 2
Genes (282): GANAB, ITIH4, SOX17, MECP2, RRAGB, RHOA, PIP5K1B, TFF3, CCZ1B, NRIP1, GALNT7, SLC32A1, UGP2, TECRL, EXOC2, CRB3, DNAJC1, ENAM, CRYBB1, JRKL, VMP1, VPS16, NAGPA, PIGP, B4GALT7, CHD6, ATP11B, MED23, ENY2, MMP1, ENTPD4, TCF7L2, ELK3, ELF3, SCAP, PITPNB, ABHD2, RUFY1, SLC9A1, GNAI2, VPS11, GPHRB, PIK3R4, GLUD1, MAP2K4, PLA2G12A, TMEM106B, CARD10, CDX2, TAS2R41, SLC35B2, JMJD7-PLA2G4B, TOLLIP, P2RY14, TACR3, COG4, SH3GL2, NRARP, GNA12, TTC19, PKN1, BMPR1A, H3-5, HSPB3, C1S, RAB14, CCZ1, CLINT1, CNOT1, CLDN7, C9orf43, YWHAH, PIK3C3, SERF2, TET1, MBTPS2, KEAP1, SMAD9, RASA2, ARNT, CBL, CTNNA2, MBTPS1, CSNK2A1, PCDHGC5, RGP1, IKBKG, WDR91, ZNF592, TANGO2, SYNJ1, BEND4, EXT1, COG8, NPC1, LDLR, KCTD16, EGR1, JAG1, ARHGAP33, PIAS1, HIVEP2, TESC, ACE2, ASB4, CCT6B, SLC39A9, ACOX2, WNT11, ARL8B, RAB7A, EXT2, FOXB1, ZNF608, NDST1, GNG2, COPZ1, B3GALT6, HPS3, RBMY1J, HSPB8, PDIA4, CD44, SREBF2, THAP7, TOM1, MAB21L3, RPS6KA3, NCOR1, USE1, ARFGEF1, SETBP1, M6PR, BBS12, SLC1A6, CLIC2, TRIM29, A2ML1, ZNF227, MAN2A1, SRXN1, BAAT, PCDHGA6, ZNF439, UVRAG, GAK, ZNF837, FLVCR1, RAB33B, C1orf21, TEX14, PCDHGB1, AMBRA1, VPS33A, NMU, LETMD1, OPRM1, PCDHA12, MGAT1, GNG11, VAC14, STX6, RLF, PPP2R2A, XYLT2, COL6A2, KAT6A, LAMC2, SLC29A4, CRIP1, UNC50, MYOCD, ANGPTL1, ZFP36L2, SPG21, FXYD4, IAPP, KSR1, ENSA, AP1M2, DUSP21, GPC6, NTSR2, B3GALT1, ACTBL2, RREB1, NOVA2, P2RY1, PCDHB6, B3GAT3, MUC7, VPS18, BAZ1A, MAP1LC3A, SPAG16, GPC3, TMEM41B, ZNF354A, GSK3B, GLCE, RAB2A, KDM6A, SPRED2, SAR1A, MIMS2, GPHRA, NBAS, PADI2, PCBP1, FER, RBMY1F, RUFY2, CDSN, UGT2A2, GDI2, ZDHHC17, KCNN3, GSPT2, BLOC1S5, PHKA2, UGDH, CTSL, CTSA, MEIG1, ACOT6, CERS2, CNGA4, PDE4C, MTFP1, GNG8, YES1, COG2, RAB8B, SLC24A3, WDR81, NCK1, BTNL8, COTL1, C5, TRPC1, COG5, GNAT3, VPS26A, ING4, COG6, STX1A, EYA3, DYRK1A, SAP30, TIAM1, GCNT2, COPG2, TAB3, PRG4, TCEAL2, LRCH2, PCDHGC3, SLC5A5, SYN3, EXTL3, PIAS4, FAM8A1, PPP5C, VPS39, BECN1, MCCC2, SYNGR3, OMG, RRBP1, COG3, ITGA3, SIRT6, B4GALT5, KCND1, ANPEP, PER1, KRT79, FRK, CTNNB1, SPNS1, LRRN2, PPARA
